Paper: PMC7720616 (part 2 of 5)
Gene lists read by software from the paper's tables and supplementary files (Rummagene). Names were converted to human gene symbols, whatever the organism studied; row order is not kept.

Column: 13059_2020_2210_MOESM7_ESM.xlsx-Table_S40-Unnamed_6
Genes (1141): A2M A4GNT ABCA3 ABCC3 ACADVL ACAT1 ACE ACP3 ACSL4 ACSL5 ACSM2A ACSM2B ACTA2 ACTG1 ADAM28 ADGRD1 ADGRF1 ADGRF5 ADH1A ADH1B ADH1C ADH4 ADH7 ADIRF ADM AGER AGFG2 AGR2 AGR3 AGT AHSG AIF1 AIF1L AKAP12 AKAP7 AKR1B10 AKR1C1 AKR1C2 AKR1C3 AKR7A3 ALB ALDH1A1 ALDH1A3 ALDH3A1 ALDOB ALOX15 ALPI ALPL AMBP AMY2A AMY2B ANG ANKRD22 ANLN ANPEP ANXA1 ANXA10 ANXA13 ANXA2 ANXA4 ANXA5 ANXA8 AOC1 AOX1 APCS APOA1 APOA2 APOA4 APOB APOC1 APOC3 APOD APOE APOH APOM AQP1 AQP2 AQP3 AQP4 AQP5 AQP8 AREG ARG1 ARG2 ARHGDIB ARL14 ARL4C ARL6IP1 ASAH1 ATOH1 ATP11A ATP13A3 ATP5MC1 ATP5MC3 ATP5ME ATP6AP2 ATP6V0A4 ATP6V0B ATP6V0D2 ATP6V0E1 ATP6V1A ATP6V1B1 ATP6V1C2 ATP6V1G3 AZGP1 B2M B3GAT1 BBOX1 BCAS1 BCHE BCL2A1 BDKRB1 BEST2 BEST4 BEX2 BEX3 BHLHE40 BHMT BHMT2 BIRC3 BKGD BNIP3 BNIP5 BPIFB1 BPIFB2 C11orf96 C12orf75 C16orf89 C1R C1S C1orf116 C3 C4BPA C6orf58 C7 C9 CA1 CA12 CA2 CA4 CA7 CA9 CACNA2D2 CACYBP CALB1 CALB2 CALD1 CALM2 CALML3 CAPN8 CAPNS2 CAPS CAPSL CASP1 CAV1 CAV2 CBR1 CCDC17 CCDC170 CCDC71L CCDC80 CCK CCL2 CCL20 CCL25 CCL28 CCL5 CCN2 CCNA2 CCNB1 CCND1 CD34 CD36 CD44 CD52 CD55 CD59 CD69 CD74 CD99 CDCA7 CDH16 CDH17 CDH6 CDHR2 CDHR5 CDK1 CDK5RAP3 CDX1 CDX2 CEACAM1 CEACAM5 CEACAM6 CEACAM7 CEL CELA2A CELA3A CELA3B CENPF CES2 CETN2 CFAP126 CFAP144 CFAP276 CFAP52 CFAP90 CFAP95 CFB CFD CFH CFHR1 CFHR3 CFI CFTR CHCHD10 CHIA CHP2 CIDEB CIMAP3 CIMIP1 CIMIP2B CIRBP CITED2 CKB CLCA1 CLCA4 CLCNKB CLDN1 CLDN10 CLDN14 CLDN15 CLDN16 CLDN18 CLDN2 CLDN22 CLDN3 CLDN4 CLDN7 CLIC2 CLNK CLPS CLTRN CLU CLXN COL17A1 COL1A2 COL3A1 COL6A1 COL6A3 COL8A1 COTL1 COX5A COX7A1 COXFA4L3 CP CPA1 CPA2 CPB1 CPD CPE CPM CPQ CPS1 CPVL CRABP1 CRABP2 CREB3L1 CREB3L3 CREB3L4 CRIM1 CRISP3 CRP CRTAC1 CRYAB CSF3 CST1 CST3 CSTA CSTB CTRB1 CTRB2 CTRC CTSB CTSC CTSE CTSH CUBN CUZD1 CXCL1 CXCL14 CXCL17 CXCL2 CXCL3 CXCL6 CXCL8 CYBA CYBRD1 CYC1 CYP1A1 CYP1B1 CYP2B6 CYP2C9 CYP2E1 CYP3A4 CYP3A5 CYP4B1 CYSTM1 DAPL1 DBI DCDC2 DCN DCXR DDIT4 DDX21 DDX3X DEFA5 DEFA6 DEFB1 DEPP1 DGAT1 DGKD DHCR24 DHRS2 DHRS7 DIO2 DKK1 DLC1 DMBT1 DMRT2 DNAH12 DNAJA1 DNAJB1 DNAJB4 DNAJC10 DNAJC12 DPYS DRAM1 DSC3 DSG3 DST DUOX1 DUOX2 DUSP14 DUSP4 DUSP5 DUT DYDC2 DYNLL1 DYNLRB2 ECM1 ECRG4 EDN1 EEF1A1 EEF2 EFEMP1 EFNA1 EHD4 ELAPOR1 ELF3 ELOC ELOVL5 EMP1 EMP2 EMP3 ENKUR ENPEP ENPP7 EPAS1 EPCAM EPN1 EREG ERGIC1 ERLN ERN2 ERO1B ERP27 ETHE1 ETS2 ETV1 EXOSC7 F2 F2R F2RL1 F3 FABP1 FABP2 FABP4 FABP5 FADS1 FAM107A FAM110C FAM216B FAM3B FAM3D FAM81B FASN FBLN1 FBP2 FCER1G FCGBP FCGRT FDCSP FFAR4 FGA FGB FGF1 FGF19 FGFBP1 FGG FGGY FGL1 FGL2 FHL1 FHL2 FLNA FMO5 FMOD FN1 FOLH1 FOLR1 FOSB FOSL1 FOXA3 FOXI1 FOXQ1 FRYL FSCN1 FST FTH1 FTL FUT9 FXYD2 FXYD3 FXYD4 G0S2 GABRP GADD45B GALNT12 GALNT3 GALNT6 GALNT7 GAS1 GATM GBA3 GBP6 GC GCG GCNT3 GDF15 GEM GFPT1 GFPT2 GJA1 GJB2 GKN1 GKN2 GLUL GLYAT GLYATL1 GLYATL2 GMDS GMFG GMNN GNG11 GNMT GOLM1 GP2 GPA33 GPNMB GPR15LG GPRC5C GPT2 GPX2 GPX3 GRB14 GSN GSTA1 GSTA2 GSTM3 GSTP1 GUCA2A GUCA2B H1-0 H2AC6 H2AJ H2AZ1 H2AZ2 H2BC21 HADHB HAMP HAS3 HBEGF HCAR2 HCAR3 HDLBP HEG1 HEPACAM2 HES1 HHEX HIF1A HLA-DPA1 HLA-DPB1 HLA-DRA HLA-DRB1 HLA-DRB5 HLA-F HMGA1 HMGB1 HMGB2 HMGCS1 HMGCS2 HMGN2 HMOX1 HNMT HOATZ HOMER2 HOPX HOXB13 HP HPGD HPX HRG HSD11B2 HSD17B2 HSPA1B HSPA6 HSPB1 HSPH1 HTRA1 ICAM1 ID2 ID3 ID4 IDO1 IFI27 IFI6 IFITM2 IFITM3 IGFBP1 IGFBP2 IGFBP3 IGFBP5 IGFBP7 IL17RB IL18 IL1R2 IL1RN IL32 IL33 IL33R IL6 IL6ST INS IRF1 IRF6 ISG20 ITGA2 ITGB6 ITGB8 ITIH2 ITLN1 ITM2B ITM2C IYD JCHAIN JUND KCNE2 KCNJ1 KCNJ16 KCTD12 KDELR3 KDR KHK KIF22 KIF9 KIT KL KLF10 KLF2 KLF5 KLK1 KLK10 KLK11 KLK2 KLK3 KLK4 KNG1 KRT13 KRT14 KRT15 KRT16 KRT17 KRT19 KRT20 KRT23 KRT4 KRT5 KRT6A KRT6B KRT6C KRT7 KRT8 KRTAP3-1 LAMA3 LAMA4 LAMB1 LAMB3 LAMC2 LAMP2 LAMP3 LCN2 LDHB LEFTY1 LEPR LGALS1 LGALS2 LGALS3 LGALS4 LGALS7 LGALS7B LGALS9 LIF LIPF LIPG LITAF LMO7 LOX LPAR6 LPCAT1 LRP2 LRRC23 LRRC8A LRRK2 LTF LUM LXN LY6D LY6E LYPD3 LYPD8 LYZ MAFB MAL MAT2A MATN2 MCM4 MCM6 MEDAG MEP1A MEP1B MFSD2A MGAM MGP MISP MKI67 MLPH MME MMP1 MMP10 MMP7 MORN2 MORN5 MPC1 MPZL2 MRPL32 MRPL41 MRPS6 MS4A12 MS4A6A MS4A8 MSLN MSMB MT-ATP6 MT-ATP8 MT-CO1 MT-CO2 MT-CO3 MT-CYB MT-ND1 MT-ND2 MT-ND3 MT-ND4 MT-ND4L MT-ND5 MT1A MT1E MT1F MT1G MT1H MT1M MT1X MT2A MTTP MUC1 MUC12 MUC13 MUC15 MUC2 MUC4 MUC5AC MUC5B MUC6 MUCL3 MYC MYL12A MYO1A NANS NAP1L1 NAPSA NAT8 NBPF12 NCOA7 NEFH NFIC NFKBIZ NKX2-1 NKX3-1 NME5 NMU NNMT NOP53 NOX4 NPC2 NPDC1 NPY NQO1 NR0B2 NR4A1 NTRK2 NUCB2 NUSAP1 NXPE4 OAT OBP2A OCIAD2 OGFRL1 OGN OLFM4 OMG ORM1 ORM2 OTC OTOP2 OTOS OTUD1 OVGP1 OXCT1 PABPC4 PAEP PAH PAM PAX8 PBK PCK1 PCK2 PCLAF PCNA PCOLCE PCP4 PDCD4 PDIA2 PDIA4 PDILT PDPN PDZK1 PDZK1IP1 PEBP4 PEG10 PERP PFN1 PGA3 PGA4 PGA5 PGC PGD PGM1 PHGR1 PHLDA1 PHLDA2 PI3 PIERCE1 PIGR PIP PLA2G1B PLA2G2A PLAAT4 PLAC8 PLAU PLAUR PLCG2 PLIN2 PLIN5 PLPP1 PLPP3 PLPP5 PLTP PMAIP1 PMP22 PNLIP PNLIPRP1 PNLIPRP2 PON1 POU3F3 PPARG PPP1R1B PRAC1 PRAP1 PRC1 PRDX4 PRG4 PRH1 PRH2 PRNP PROCR PROM1 PRR4 PRSS1 PRSS2 PRSS23 PRSS3 PSCA PSENEN PTGDS PTGER3 PTGIS PTGR1 PTGS2 PTHLH PTMA PTTG1 PVALB RACGAP1 RAD21 RALA RAMP1 RARRES1 RARRES2 RASD1 RBP1 RBP2 RBP4 RBP5 RCAN2 RDH11 REEP6 REG1A REG1B REG3A REG3G REG4 REP15 RETREG1 RFLNA RGMB RGS16 RGS2 RGS4 RHCG RIDA RIIAD1 RIMKLB RNASE1 RNASET2 RND1 RND3 RNF145 RPL10 RPL10A RPL21 RPL23A RPL27A RPL3 RPL30 RPL31 RPL34 RPL35A RPL37A RPL41 RPLP1 RPS12 RPS14 RPS18 RPS19 RPS24 RPS25 RPS27 RPS27A RPS29 RPS4Y1 RPS6 RRM1 RRM2 RSPH1 RTN4 RXFP1 S100A10 S100A11 S100A13 S100A14 S100A16 S100A2 S100A4 S100A6 S100A8 S100A9 S100P SAA1 SAA2 SAT1 SBSN SCD SCG5 SCGB1A1 SCGB1D2 SCGB1D4 SCGB2A1 SCGB2A2 SCGB3A1 SCGB3A2 SCGN SCIN SDC1 SDC2 SDC4 SDCBP2 SDR16C5 SEC11C SECISBP2L SEL1L3 SELENBP1 SEMA3C SEMA4B SERPINA1 SERPINA3 SERPINA5 SERPINB2 SERPINB3 SERPINB5 SERPINC1 SERPINE1 SERPINE2 SERPING1 SERPINI2 SFN SFRP1 SFTA2 SFTPA1 SFTPA2 SFTPB SFTPC SFTPD SH3BGRL3 SI SLC12A1 SLC12A2 SLC13A1 SLC13A2 SLC13A3 SLC14A1 SLC15A1 SLC16A1 SLC17A3 SLC22A2 SLC22A6 SLC22A8 SLC26A2 SLC26A3 SLC26A4 SLC26A7 SLC27A2 SLC2A1 SLC2A5 SLC34A1 SLC34A2 SLC39A14 SLC39A8 SLC3A1 SLC40A1 SLC45A3 SLC4A1 SLC4A4 SLC5A1 SLC5A12 SLC7A5 SLPI SLURP1 SMC4 SMIM22 SMIM24 SNAI2 SNCG SNTN SNX25 SOCS3 SOD2 SOD3 SORD SOWAHC SOX15 SOX9 SPA17 SPARC SPARCL1 SPDEF SPINK1 SPINK4 SPINK5 SPMIP6 SPP1 SPRR1A SPRR1B SPRR2A SPRR3 SPRY1 SQOR SRI ST6GALNAC1 STARD10 STC1 STEAP1 STEAP4 STMN1 SULF1 SULT1C2 SUSD2 SYCN SYNE1 SYTL2 TAC1 TACSTD2 TCIM TCN1 TEKT1 TESC TF TFF1 TFF2 TFF3 TFPI2 TG TGFBR2 THBS1 TIMP1 TIMP2 TIPARP TK1 TM4SF1 TM4SF20 TM4SF4 TM4SF5 TM9SF3 TMED6 TMED9 TMEM101 TMEM106C TMEM176A TMEM176B TMEM190 TMEM213 TMEM52B TMEM54 TMEM97 TMPO TMPRSS15 TMPRSS2 TMSB10 TMSB4X TMT1A TNC TNFAIP2 TNFAIP3 TNFAIP6 TNFRSF12A TNFSF10 TNS4 TOP2A TPM1 TPM2 TPM4 TPO TPPP3 TPSG1 TPST2 TPT1 TPX2 TRABD2A TRIM29 TRNP1 TSC22D3 TSHR TSLP TSPAN1 TSPAN13 TSPAN7 TSPAN8 TSTD1 TTR TUBA1A TUBA1B TUBA1C TUBB TXN TXNRD1 TYMS TYROBP UBE2C UBE2T UCHL1 UGCG UGT2A3 UGT2B15 UGT2B17 UGT2B7 UMOD UPK1A UPK1B UPK3B UPP1 USP53 VCAM1 VDR VIL1 VIM VNN1 VNN2 VSIG1 VSIG2 VSNL1 VTN WFDC2 WIF1 WWTR1 XBP1 XYLT2 ZFAND2A ZG16 ZG16B ZMPSTE24 ZNF367 ZNF706 ZWINT

Column: 13059_2020_2210_MOESM2_ESM.xlsx-Table_S4-Unnamed_6
Caption: of 88% (61.6–97%) for each sample (Additional file 1: Figure S1A and Additional file **2**)  Additional file 2: Table S1. Basic information of sequencing, related to Fig. 1. Table S2. Cell number, the median of UMI and genes detected in each organ, respectively, related to Fig. 1. Table S3. Marker genes and related references. Table S4-S18. List of markers information (top 50) for each cell type in the 15 organs, related to Fig. 1. Table S19. List of markers information (top 50) for each cell type in the merged dataset, related to Fig. 1. Table S20. Cell counts in each organ for each cluster indicated in Figure S11
Genes (661): A2M ABCA10 ABCA6 ABCA8 ABCA9 ABI3BP ACKR1 ACKR3 ACTA2 ACTG2 ACTN1 ADAM15 ADAMTS9 ADGRL4 ADH1B ADIRF ADRA2A AGR2 AHR AIF1 AKR1C2 ALDH1A3 ALOX5AP ANGPTL7 ANK3 ANXA2 APOC1 APOD APOE AQP1 AQP3 AQP9 ARC AREG ARHGAP15 ARHGAP24 ARHGDIB BANK1 BASP1 BCAM BCL11A BCL11B BCL2A1 BDKRB2 BGN BIRC3 BMP4 BMP5 BTG1 C11orf96 C19orf33 C1QA C1QB C1QC C1R C1S C1orf162 C3 C5AR1 C7 CADM2 CADM3 CALCRL CALD1 CAV1 CCDC71L CCDC80 CCL11 CCL14 CCL19 CCL2 CCL3 CCL3L3 CCL4 CCL4L2 CCL5 CCN1 CCN2 CD14 CD163 CD2 CD247 CD248 CD300E CD302 CD34 CD37 CD3D CD3E CD3G CD40 CD40LG CD48 CD52 CD6 CD68 CD69 CD7 CD74 CD79A CD83 CD86 CD8A CD8B CD9 CD93 CD96 CDH19 CDK2AP2 CEBPD CFD CFH CFP CH25H CHI3L1 CHL1 CHMP1B CILP CLCA4 CLDN1 CLDN4 CLDN5 CLEC10A CLEC3B CLEC7A CLIC4 CLU CMTM5 CNN1 COL14A1 COL1A1 COL1A2 COL28A1 COL3A1 COL6A2 COL6A3 COL8A1 COLEC11 CORO1A COTL1 COXFA4L2 COXFA4L3 CPE CPVL CPXM1 CRIP1 CRIP2 CRISPLD2 CRYAB CSF1R CSRP1 CST3 CST7 CTSB CTSC CTSD CTSH CTSK CTSL CTSS CTSW CTSZ CXADR CXCL12 CXCL14 CXCL2 CXCL3 CXCL8 CXCR4 CYB5A CYBB CYBRD1 CYGB CYP1B1 CYP4B1 CYTIP DAB2 DCN DHRS2 DKK1 DKK3 DPT DSTN DUSP2 EBF2 ECRG4 EDIL3 EDNRB EEF1B2 EFEMP1 EFNA1 EGFL7 EGR1 ELF3 EMCN ENC1 ENG ENPP2 EPAS1 EPHX1 EREG ESAM ETS1 ETS2 EZR F13A1 F3 FABP4 FABP5 FAM162B FAM3B FBLN1 FBLN2 FBLN5 FBN1 FBP1 FCER1A FCER1G FCGR2A FCGR3A FCMR FCN1 FCRL2 FDCSP FGF7 FGFBP2 FGL2 FGR FHL2 FILIP1L FKBP1A FLT1 FMO2 FOLR2 FOXF1 FPR1 FRZB FSTL3 FXYD1 FXYD3 FXYD6 FYB1 FYN G0S2 GADD45G GDF15 GEM GFPT2 GFRA3 GGT5 GJA1 GJA4 GK GLUL GNG11 GNG2 GNLY GPC3 GPM6B GPNMB GPR155 GPR183 GPR65 GPRC5A GPX2 GPX3 GSN GULP1 GZMA GZMB GZMH GZMK GZMM HAAO HAS2 HBEGF HCST HES4 HHIP HLA-B HLA-DMA HLA-DMB HLA-DPA1 HLA-DPB1 HLA-DQA1 HLA-DQB1 HLA-DRA HLA-DRB1 HLA-DRB5 HPGD HSD17B2 HSD17B6 HSPA1B HSPA8 HSPB6 HSPE1 HSPG2 HSPH1 HTRA1 HTRA3 HYAL2 ICAM1 ID1 ID3 ID4 IFI27 IFNG IGF1 IGF2 IGFBP2 IGFBP3 IGFBP4 IGFBP5 IGFBP6 IGFBP7 IL1B IL2RB IL2RG IL32 IL33 IL7R INSIG1 IRF8 ISYNA1 ITGA8 ITGB2 ITGB8 ITIH5 ITM2A JAG1 JCHAIN JUN KCNN3 KLF2 KLF5 KLRB1 KLRC1 KLRD1 KLRG1 KRT13 KRT17 KRT18 KRT19 KRT7 KRT8 L1CAM LAMC3 LAPTM5 LCK LCP1 LEPR LEPROTL1 LGI4 LGMN LHFPL6 LIFR LILRA5 LMCD1 LMNA LRRC32 LST1 LTB LTBP1 LUM LYN LYVE1 LYZ MAF MAL MATN2 MCAM MEDAG MEF2C MEOX2 MFAP4 MFAP5 MGLL MGP MGST2 MIA MMP2 MMP23B MMRN2 MNDA MOXD1 MPZ MPZL2 MRC1 MS4A1 MS4A4A MS4A6A MS4A7 MSC MSR1 MT-ND3 MT-ND4 MT1A MT1E MT1F MT1M MT1X MT2A MXD1 MXRA5 MYC MYH11 MYL12A MYL9 MYLK MYOC NAMPT NCAM1 NDNF NDRG2 NET1 NFIA NFKBID NGFR NHERF2 NIBAN3 NKG7 NNMT NOTCH3 NPDC1 NR2F1 NR2F2 NR4A2 NR4A3 NRG1 NRN1 NRXN1 NRXN3 NTRK2 OGN OLFML3 OSR1 OSR2 PALLD PAMR1 PAPPA PCOLCE PCOLCE2 PCSK2 PDGFRA PDGFRL PDLIM4 PDPN PECAM1 PEG10 PERP PFN1 PHLDA2 PI16 PID1 PIM1 PITX1 PLA2G2A PLAC9 PLAT PLAUR PLEKHA5 PLIN2 PLN PLP1 PLPP1 PLPP3 PLPPR4 PLVAP PMP22 PODXL POSTN POU2F2 PPIB PPP1R14A PRELP PRF1 PRNP PROCR PRRX1 PRSS23 PSCA PTCH1 PTGDS PTGER4 PTGES PTN PTP4A3 PTPN22 PTPRC PTPRCAP PTPRE PTX3 QSOX1 RAC2 RAMP1 RAMP2 RAMP3 RARRES1 RARRES2 RASD1 RASL11A RBMS3 RBP1 RBP4 RCAN1 RCAN2 RCN1 REL RERGL RGCC RGS1 RGS16 RGS2 RGS5 RHOB RHOBTB3 RHOH RNASE1 RNASE6 RND3 RNF24 RPL39 RPS19 RPS27 RPS29 RPS3 RTN4 RUBCNL RUNX3 S100A10 S100A11 S100A12 S100A16 S100A2 S100A6 S100A8 S100A9 S100B S100P SAMHD1 SAMSN1 SARAF SAT1 SCARA5 SCN7A SDC1 SELE SELENOP SEMA3B SEMA3C SERINC2 SERPINA1 SERPINA3 SERPINE1 SERPINE2 SERPINF1 SERPING1 SERPINH1 SFN SFRP1 SFRP2 SFRP4 SGK1 SHROOM1 SLC11A1 SLC14A1 SLCO2A1 SLIT3 SLPI SMAP2 SMIM22 SMIM5 SMOC2 SMPDL3A SNCG SOD2 SOD3 SORBS2 SOX10 SOX18 SOX9 SPI1 SPIB SPINK1 SPINT2 SPOCK1 SPOCK2 SPON1 SPON2 SPP1 SPSB1 SRGN SRPX STAB1 STARD13 STC1 STEAP4 STK17B STK4 STXBP2 STXBP6 SWAP70 SYNPO2 SYT8 SYTL3 TACSTD2 TAGAP TAGLN TBX3 TCF21 TCIM TGFBI TGFBR2 THBD THBS1 THBS2 THY1 TIMP1 TINAGL1 TM4SF1 TMEM119 TMEM176A TMEM176B TMEM45A TMEM88 TNC TNF TNFAIP2 TNFAIP3 TNFAIP6 TNFRSF12A TNFSF10 TNXB TPM1 TPM2 TRPA1 TSC22D3 TSLP TSPAN1 TSPAN13 TSPAN7 TUBA1A TYMP TYROBP UGCG VCAM1 VCAN VEGFD VIM VIT VSIG2 VSIG4 VWA1 VWF WFDC1 WT1 XCL1 XCL2 ZEB2 ZFP36L2 ZFYVE21

Column: 13059_2020_2210_MOESM2_ESM.xlsx-Table_S5-Unnamed_6
Genes (305): ABLIM1 ACTN1 ADAM28 ADGRG1 ADTRP AFF3 AIF1 AIM2 AP3M2 APBA2 APLP2 APMAP APOBEC3G AQP3 ARID5B ARMH1 BACH2 BANK1 BCL11A BCL11B BLK BLNK BTG1 BTLA BTN3A3 C12orf75 C1orf21 CAMK4 CARS1 CCL4 CCL5 CCR7 CD14 CD19 CD2 CD22 CD24 CD248 CD28 CD302 CD36 CD37 CD38 CD3D CD3E CD3G CD4 CD40LG CD5 CD6 CD69 CD7 CD72 CD74 CD79A CD79B CD8A CD8B CEBPD CISH CLEC12A CLIC3 CLU CMC1 COBLL1 CORO1B CRIP2 CST3 CST7 CSTA CTSD CTSS CTSW CX3CR1 CYBB CYP1B1 DERL3 DNAJB11 DUSP1 DUSP2 DUSP6 EBF1 EIF3E EIF3H ELL2 ERN1 EZR FAS FCER1G FCER2 FCGR3A FCMR FCN1 FCRL1 FCRL2 FCRLA FGFBP2 FKBP11 FLT3LG FOS FTL FYN GIMAP1 GIMAP4 GIMAP5 GIMAP7 GNLY GPR183 GPRIN3 GPX1 GRN GSTK1 GYPC GZMA GZMB GZMH GZMK GZMM H2AZ1 HCST HLA-DMA HLA-DPA1 HLA-DPB1 HLA-DQA1 HLA-DQB1 HLA-DRA HLA-DRB1 HLA-DRB5 HOPX HP HSP90B1 HSPA5 HSPA8 HVCN1 ICOS ID2 ID3 IFI30 IFITM1 IFITM3 IGLL5 IL32 IL7R INPP4B IRF1 IRF8 ITGB1 ITK ITM2A ITM2C JCHAIN JUNB KLRB1 KLRC1 KLRC2 KLRD1 KLRF1 KLRG1 KLRK1 LAG3 LAT LDHB LDLRAP1 LEF1 LEPROTL1 LGALS1 LILRA5 LIME1 LMAN1 LPAR6 LRRN3 LST1 LTB LYAR LYZ MAF MAL MDFIC MEF2C METTL8 MNDA MS4A1 MS4A6A MT-ATP8 MT-CO2 MT-CO3 MT-ND5 MTSS1 MYC MYDGF MZB1 NCF1 NDUFV2 NELL2 NIBAN3 NKG7 NOSIP NT5E NUCB2 OXNAD1 P4HB PBXIP1 PCED1B PDE3B PDIA4 PDIA6 PDK1 PDLIM1 PF4 PIK3IP1 PIM1 PLAAT4 PLEK POU2AF1 PPBP PPIB PPP1R14A PPP2R2B PRDM1 PRF1 PRMT2 PSAP PTGER2 PTPN6 PYCARD PYHIN1 RAC1 RALGPS2 RCAN3 RGCC RGS10 RGS18 RHEX RORA RPS12 RPS4Y1 RPS5 RRBP1 RUBCNL S100A12 S100A6 S100A8 S100A9 S100B S1PR5 SAMD3 SAT1 SCIMP SDF2L1 SEC11C SELL SELPLG SERPINA1 SESN3 SH2D2A SLC25A5 SNX2 SPCS3 SPI1 SPIB SPOCK2 SPON2 SRGN SSR3 SSR4 STAT4 STMN1 SUB1 SWAP70 SYPL1 SYTL3 TALDO1 TBX21 TC2N TCF4 TCF7 TCL1A TENT5C THEMIS TIMP1 TKT TLE5 TMEM123 TNFRSF13B TNFRSF17 TNFRSF25 TNFRSF4 TNFSF13B TPP1 TRABD2A TRADD TRAT1 TSHZ2 TSPAN13 TTC39C TUBA1B TXK TXNDC5 TYMP TYROBP UBE2J1 VCAN VPREB3 XBP1 ZEB2

Column: 13059_2020_2210_MOESM2_ESM.xlsx-Table_S6-Unnamed_6
Genes (542): A2M ABCA6 ABCA8 ACKR1 ACTA2 ACTG2 ADAMTS1 ADAMTS4 ADAMTS9 ADGRL4 ADH1B ADH1C ADIRF ADM AGR2 AGT AHR AIF1 AKR1B10 AKR1C3 AKR7A3 ALDH3A1 ALOX5AP AMBP ANGPTL4 ANGPTL7 ANK3 ANKRD37 ANPEP ANXA2 ANXA4 APOBEC3G APOC1 APOD APOE AQP1 ARL14 ARL4C ATM ATP1B1 ATP8A1 BAMBI BASP1 BCAM BCL2A1 BGN BTG1 C11orf96 C19orf33 C1QA C1QB C1QC C1R C1S C3 C5AR1 C7 CA2 CAB39L CADM2 CALCRL CALD1 CAV1 CBLB CBR3 CCDC80 CCL14 CCL2 CCL20 CCL3 CCL3L3 CCL4 CCL4L2 CCL5 CCN1 CCND2 CCR6 CD14 CD2 CD24 CD247 CD320 CD34 CD36 CD3D CD3E CD3G CD40LG CD52 CD55 CD6 CD68 CD69 CD7 CD74 CD83 CD86 CD8A CD8B CD9 CD93 CD96 CDH19 CEACAM6 CEBPD CFD CFH CHCHD7 CHL1 CKLF CLDN10 CLDN2 CLDN3 CLDN4 CLDN7 CLEC12A CLEC2B CLEC7A CLIC3 CLIC4 CLU CMC1 CNN3 COL15A1 COL1A2 COL28A1 COL3A1 COL6A2 CORO1A COTL1 COXFA4L2 COXFA4L3 CPE CREM CRIP2 CRISP3 CRISPLD2 CRYAB CSF1R CSKMT CSRP1 CSRP2 CST1 CST7 CSTA CTNNAL1 CTSB CTSS CTSW CX3CR1 CXCL12 CXCL14 CXCL2 CXCL3 CXCL8 CXCR4 CYB5A CYBB CYCS CYP1B1 CYSTM1 CYTIP CYYR1 DALRD3 DCN DDIT4 DLL4 DMD DNAJA1 DOCK4 DPP4 DST DSTN DUSP2 EEF1A1 EEF1B2 EEF1G EFEMP1 EGFL7 ELF3 EMCN EMP1 ENG EPAS1 EPCAM EREG ESAM EVL FABP5 FBLN1 FCER1G FCGBP FCGR3A FCN1 FGF19 FGF7 FGFBP2 FGR FLT1 FLT3LG FN1 FPR1 FRZB FTL FXYD1 FXYD2 FXYD3 GADD45B GADD45G GAS2L3 GAS7 GC GCA GDF15 GFRA3 GJA4 GLUD1 GNG11 GNLY GPM6B GPNMB GPR183 GPR65 GPX2 GSN GZMA GZMB GZMH GZMK GZMM H2AC17 H2AZ1 H2BC3 H2BC9 H3C3 H4C3 HCST HES1 HES4 HEXIM1 HKDC1 HLA-DMA HLA-DPA1 HLA-DPB1 HLA-DQA1 HLA-DQB1 HLA-DRA HLA-DRB1 HLA-DRB5 HMOX1 HOPX HSPA12A HSPA2 HSPA8 HSPB6 HSPG2 ID1 ID3 ID4 IER2 IFI27 IFI6 IFITM1 IFITM3 IFNG IGFBP4 IGFBP5 IGFBP6 IGFBP7 IL1B IL23R IL2RB IL2RG IL32 IL7R INSIG1 ITGA1 ITGA6 ITGAM ITGB8 KLF2 KLF5 KLRB1 KLRC1 KLRC3 KLRD1 KLRF1 KLRG1 KRT18 KRT19 KRT7 KRT8 LAT LCK LCN2 LCP2 LGALS2 LGALS4 LGI4 LGMN LILRA5 LIMD2 LIME1 LIMS1 LMTK1 LSP1 LST1 LTA4H LTB LTBP4 LUM LYZ MAFB MAL MAP1B MARCKS MATK MCAM MDK MEF2C MFAP4 MFGE8 MGP MGST1 MMP1 MMP2 MMP7 MNDA MPEG1 MPZ MS4A6A MS4A7 MSR1 MT1A MT1M MT2A MUC1 MUC3A MUC5B MUC6 MYH11 MYL12A MYL9 MYLK NAMPT NARF NCAM1 NCOR2 NCR3 NFKBIZ NHERF2 NKG7 NNMT NPC2 NQO1 NR4A2 NR4A3 NRXN1 NRXN3 OLR1 ONECUT2 OXNAD1 P4HB PCDH9 PCK1 PCOLCE PDK4 PDLIM1 PECAM1 PHGR1 PI16 PIGR PIK3R3 PIM1 PLA2G2A PLAC8 PLAC9 PLK2 PLP1 PLVAP PLXDC2 PMAIP1 PMP22 PODXL PPP1R14A PRF1 PRIMA1 PRSS23 PSAP PTGDS PTGER4 PTGS2 PTP4A3 PTPN22 PTPRC PTPRCAP PYHIN1 RAC2 RAMP2 RARRES1 RASEF RBL2 RERGL RGCC RGS1 RGS2 RGS5 RHOH RNASE1 RNASE2 RORA RPL10 RPL10A RPL13 RPL18A RPL30 RPL32 RPL39 RPL5 RPLP0 RPLP1 RPS10 RPS12 RPS19 RPS21 RPS27 RPS27A RPS29 RPS3A RPS4X RPS5 RPS6 RPSA RUNX3 S100A12 S100A14 S100A16 S100A8 S100A9 S100B SAMD3 SAMSN1 SAT1 SBSPON SCGB3A1 SCN7A SDS SELENOM SELL SEMA3B SERPINA1 SERPINF1 SERPING1 SFRP2 SGK1 SH2D1A SH2D2A SKAP1 SLAMF1 SLC12A2 SLC19A2 SLC4A4 SLCO2A1 SLPI SMIM22 SNCG SOD2 SOD3 SORBS2 SORCS1 SOX18 SOX4 SPARC SPARCL1 SPI1 SPINK1 SPINT2 SPON2 SPP1 SPRY1 SQSTM1 SRSF2 STARD13 STK17B STK4 STXBP2 SYT8 SYTL3 TACSTD2 TAGAP TAGLN TBC1D10C TBCC TBX21 TCF4 TCN1 TFF1 TFF2 TFF3 TGFBR2 THBD THBS1 THY1 TIGIT TIMP1 TIMP3 TKT TM4SF1 TM4SF4 TMEM54 TMIGD2 TNF TNFAIP3 TNFRSF10D TNFSF15 TPM1 TPM2 TRAT1 TREM2 TSC22D1 TSC22D3 TSPAN8 TST TTR TXN TYMP TYROBP UGDH UGT2B15 VASN VCAN VGLL3 VTN VWF XCL1 XCL2 YBX3 YWHAQ ZAP70 ZEB2 ZFP36L2 ZNF683

Column: 13059_2020_2210_MOESM2_ESM.xlsx-Table_S7-Unnamed_6
Genes (666): A2M A2ML1 ABCA10 ABCA8 ACKR1 ACTA2 ADAMTS1 ADGRF5 ADGRL4 ADH1B ADH1C ADIRF AEBP1 AIF1 AKAP12 ALDH1A1 ALDH3A1 ALDH3A2 ALOX5AP ANGPTL7 ANKRD28 ANXA1 AOPEP APCDD1 APOD APOE AQP1 AQP3 AREG ARHGDIB ARL15 ARL4A ARL6IP1 ASPM ATF3 ATP1B3 ATP5F1E ATP5MC3 AZGP1 BAG3 BAMBI BCAM BGN BHLHE40 BIRC3 BIRC5 BNC2 BPIFB1 BST2 BTG1 BTG2 C11orf96 C16orf89 C19orf33 C1QA C1QB C1QC C1QTNF3 C1R C1S C3 C5AR1 C7 CALCRL CALD1 CALML3 CARS1 CAV1 CAVIN2 CBR1 CCDC80 CCL11 CCL14 CCL19 CCL2 CCL20 CCL21 CCL23 CCL3 CCL3L3 CCL4 CCL4L2 CCL5 CCN1 CCN2 CCN5 CCNA2 CCNB1 CD14 CD2 CD24 CD248 CD302 CD37 CD3D CD3E CD3G CD48 CD52 CD59 CD63 CD68 CD69 CD7 CD74 CD79A CD83 CD8A CD93 CDC20 CDH19 CDH5 CDK1 CENPF CENPW CFD CFH CHI3L1 CKS1B CKS2 CLCA4 CLDN11 CLDN4 CLDN5 CLDN7 CLEC14A CLEC3B CLIC3 CLU CNFN CNN1 COL17A1 COL1A1 COL1A2 COL3A1 COL6A1 COL6A2 COL6A3 CORO1A COTL1 COX4I2 COXFA4L2 COXFA4L3 CPE CRABP2 CRIP1 CRIP2 CRISPLD2 CRNN CRYAB CSRP1 CSRP2 CST3 CSTA CSTB CTSK CTSL CTSS CTSW CXCL1 CXCL12 CXCL14 CXCL17 CXCL2 CXCL3 CXCL8 CXCR4 CYBA CYBB CYBRD1 CYP1B1 CYTIP CYYR1 DAPL1 DBI DCN DDIT4 DEFB1 DERL3 DMKN DNAJB1 DPT DSC2 DSC3 DSG3 DSP DST DSTN DUSP2 EBF2 ECRG4 EDN1 EFEMP1 EFNA1 EGFL7 ELF3 EMCN ENG EPAS1 ESAM ETS2 F13A1 FABP4 FABP5 FBLN1 FBLN2 FBN1 FCER1G FGF7 FGFBP1 FGFBP2 FGL2 FHL1 FHL2 FIBIN FKBP11 FKBP1A FLNA FLT1 FLT4 FMO2 FN1 FOLR1 FOLR2 FOS FOSL1 FOXC1 FST FSTL1 FTL FXYD3 FXYD6 GABRP GADD45B GATA2 GBP6 GEM GIMAP4 GIMAP7 GIMAP8 GJA5 GJB2 GMDS GMFG GNAS GNG11 GPC3 GPM6A GPNMB GPR183 GPRC5A GPX2 GPX3 GREM2 GSN GSTP1 GYPC GZMA GZMB H2AZ1 H4C3 HCAR2 HCAR3 HCST HERPUD1 HES1 HES4 HIGD1B HLA-B HLA-DMA HLA-DPA1 HLA-DPB1 HLA-DQA1 HLA-DQB1 HLA-DRA HLA-DRB1 HLA-DRB5 HLA-E HMGB1 HMGB2 HMGN2 HSD11B1 HSP90B1 HSPA1B HSPA2 HSPB1 HTRA1 HYAL2 ICAM2 ID1 ID2 ID3 IER3 IFI27 IFI6 IFITM1 IFITM2 IGF1 IGF2 IGFBP3 IGFBP4 IGFBP5 IGFBP6 IGFBP7 IGLL5 IL1B IL1R2 IL1RN IL32 IL7R INHBA INSIG1 ISYNA1 ITGBL1 ITM2C JCHAIN KCNN3 KCTD12 KLF2 KLF5 KLF6 KLK11 KLRB1 KLRC1 KRT13 KRT14 KRT15 KRT16 KRT17 KRT18 KRT19 KRT23 KRT4 KRT5 KRT6A KRT6B KRT6C KRT7 KRT8 LAD1 LAMB3 LAMC2 LAPTM5 LBH LCN2 LCP1 LEPR LGALS1 LGALS7 LGALS7B LGMN LHFPL6 LIFR LMCD1 LMO2 LMOD1 LSP1 LTB LTBP4 LTF LUM LY6D LY6E LYPD3 LYVE1 LYZ MAL MAL2 MARCKSL1 MCAM MCTP1 MDK MEOX2 MFAP4 MFAP5 MFGE8 MGP MGST1 MGST2 MIA MKI67 MMP2 MMP7 MMRN1 MPZL2 MRC1 MS4A4A MS4A6A MS4A7 MT-ATP6 MT-ATP8 MT-CO1 MT-CO2 MT-CO3 MT-CYB MT-ND1 MT-ND2 MT-ND3 MT-ND4 MT-ND4L MT-ND5 MT-ND6 MT1A MT1G MT1M MT1X MT2A MTHFD2 MXRA8 MYC MYH11 MYL12A MYL9 MYLK MYOC MZB1 NBL1 NCOA7 NET1 NFIA NHERF1 NHERF2 NKG7 NLRP3 NME2 NMU NNMT NOTCH3 NPDC1 NPPC NR2F1 NR2F2 NRARP NRP2 NTM NUPR1 NUSAP1 OGN OLFML3 PALMD PAPPA PCLAF PCOLCE PCOLCE2 PDGFRA PDGFRL PDIA6 PDPN PECAM1 PERP PGD PHLDA1 PHLDA2 PI16 PI3 PID1 PIGR PIM2 PITX1 PKHD1L1 PLA2G2A PLAC9 PLEKHA5 PLN PLP2 PLPP1 PLPP3 PLTP PLVAP PMAIP1 PODXL POU2AF1 PPFIBP1 PPIB PPP1R12A PPP1R14A PPP1R2 PRC1 PRDM1 PRELP PROCR PROX1 PRRX1 PSAP PTGDS PTGIS PTGS2 PTMA PTP4A3 PTPRB PTPRC PTPRCAP PTTG1 PTX3 RAB11A RAB25 RAC2 RAMP2 RAMP3 RAN RANBP1 RARRES1 RARRES2 RASD1 RASGRP3 RASL11A RCAN2 RELN RERGL RGCC RGS1 RGS16 RGS2 RGS4 RGS5 RHCG RHOB RHOBTB3 RHOV RNASE1 RPL10A RPL26 RPL37A RPS17 RPS18 RPS19 RPS2 RPS21 RPS3 RPS6 RRM2 RSPO3 S100A11 S100A14 S100A16 S100A2 S100A4 S100A8 S100A9 S100P S1PR1 SAA1 SAA2 SAMSN1 SAT1 SCARA5 SCGB3A1 SCN3B SCN7A SCNN1B SDC1 SDF2L1 SEC11C SELE SELENOM SELENOP SELENOW SERPINA3 SERPINB1 SERPINB13 SERPINB3 SERPINB5 SERPINE2 SERPINF1 SERPING1 SERPINH1 SFN SFRP1 SFRP2 SFRP4 SLC25A5 SLC3A2 SLC7A1 SLC7A5 SLCO2A1 SLPI SMAD1 SNCG SOCS3 SOD2 SOD3 SORBS2 SOX15 SOX18 SOX2 SOX9 SPARCL1 SPINK5 SPINT2 SPON1 SPON2 SPRR2A SPRR3 SPTBN1 SRGN SRP14 SRPX SSR4 STAB1 STK17B STK4 STMN1 STOM SYNM SYT8 TACSTD2 TAGAP TAGLN TC2N TCF21 TCF4 TCN1 TENT5C TFAP2B TFF3 TFPI TGFBR2 TGIF1 THBD THSD4 THY1 TIMP1 TIMP2 TIMP3 TINAGL1 TKT TM4SF1 TMEM100 TMEM176A TMEM176B TMSB4X TNF TNFAIP6 TNFRSF17 TNFRSF21 TNS4 TOP2A TP53AIP1 TP63 TPM1 TPM2 TPX2 TRIM29 TSC22D3 TSLP TSPAN7 TUBA1B TUBA1C TUBB TXN TYMS TYROBP UBE2C UBE2J1 VCAN VIM VIT VMP1 VWF WFDC2 XBP1 XCL1 XCL2 ZFP36L2 ZG16B ZNF296

Column: 13059_2020_2210_MOESM2_ESM.xlsx-Table_S8-Unnamed_6
Genes (543): A2M ABCA10 ABCA6 ABCA8 ABCA9 ABCC9 ABI3BP ABLIM3 ACKR1 ACKR3 ACP5 ACSM3 ACTA2 ACTN1 ADAM15 ADAMTS4 ADGRF5 ADGRL4 ADH1B ADIRF ADM5 AGT AHR AIF1 AKAP12 AKAP19 ALDH1A1 ALOX5AP ANK3 APOC1 APOD APOE AQP1 AREG ARHGAP15 ARL15 ASPN ASS1 ATF3 B2M BCL2A1 BGN BST2 BTG1 BTNL9 C11orf96 C16orf89 C1QA C1QB C1QC C1R C1S C3 C5AR1 C7 CA4 CADM2 CADM3 CADM4 CALCRL CALD1 CAPG CASQ2 CAV1 CAVIN2 CCDC3 CCDC80 CCL14 CCL18 CCL2 CCL21 CCL3 CCL3L3 CCL4 CCL4L2 CCL5 CCL8 CCN5 CD14 CD163 CD2 CD248 CD36 CD37 CD3D CD3E CD3G CD44 CD48 CD52 CD55 CD68 CD69 CD7 CD74 CD83 CD8A CD9 CD93 CDH19 CDH5 CDO1 CES1 CFD CFH CHCHD10 CHI3L2 CHL1 CHMP1B CHRDL2 CKB CLDN5 CLEC14A CLEC7A CLIC3 CLIC5 CLU CMIP CNN1 COL12A1 COL15A1 COL1A1 COL1A2 COL3A1 COL6A1 COL6A2 COL6A3 COL8A1 COLEC11 CORO1A COTL1 COX4I2 COXFA4L2 CPE CRIP1 CRYAB CSF1R CSRP1 CSRP2 CST7 CSTB CTSB CTSD CTSK CTSS CTSW CTSZ CXCL14 CXCL16 CXCL2 CXCL8 CXCR4 CYBA CYBB CYBRD1 CYTIP CYYR1 DAB2 DCN DLL4 DPT DSTN DUSP2 DUSP23 EDN1 EDNRA EFEMP1 EFNB2 EGFL7 EGFL8 EGFLAM ELN EMCN EPAS1 EPS8 ERBB3 EREG ESAM ETS2 F10 F13A1 FABP4 FABP5 FAIM2 FAM107A FAM110D FAM162B FBLN1 FBLN2 FBLN5 FBN1 FBP1 FCER1G FCGBP FCGR2A FCN1 FCN3 FGF7 FILIP1L FKBP1A FLNA FLT1 FMO2 FN1 FOLR2 FSTL1 FSTL3 FTH1 FTL FXYD1 FYB1 G0S2 GAP43 GATA2 GEM GFPT2 GFRA3 GIMAP1 GIMAP4 GIMAP7 GJA4 GNG11 GPC3 GPM6B GPNMB GPR183 GPRC5C GPX1 GPX3 GSN GUCY1A1 GUCY1B1 GZMA GZMK GZMM HAND2 HCST HEG1 HES4 HEY1 HIGD1B HLA-B HLA-DPA1 HLA-DPB1 HLA-DQA1 HLA-DQB1 HLA-DRA HLA-DRB1 HLA-DRB5 HMOX1 HSPB6 HTRA3 HYAL2 ICAM1 ICAM2 ID1 IFI27 IFI30 IFI6 IFITM1 IFITM2 IFNG IGF1 IGFBP2 IGFBP3 IGFBP5 IGFBP6 IL1B IL2RG IL32 IL3RA IL7R ISYNA1 ITGA1 ITGA6 ITGAX ITGB2 ITGB8 ITM2C ITPRID2 JAG1 JAG2 KCNJ8 KCNMB4 KCTD12 KLF2 KLF6 KLRB1 L1CAM LAMA2 LAMC1 LAPTM5 LBH LCK LCP1 LDB2 LGI4 LGMN LHFPL6 LILRA5 LILRB2 LIPA LMCD1 LMOD1 LPAR6 LPL LRP1 LST1 LTB LTBP1 LTBP2 LTBP3 LTBP4 LUM LYN LYVE1 LYZ MAF MAP1B MATK MATN2 MBP MCAM MCTP1 MECOM MFAP4 MFAP5 MGLL MGP MGST1 MIA MITF MMP19 MMP2 MMP9 MNDA MPZ MRC1 MS4A4A MS4A6A MS4A7 MT-ATP6 MT-ATP8 MT-CO1 MT-CO2 MT-CO3 MT-CYB MT-ND1 MT-ND2 MT-ND3 MT-ND4 MT-ND4L MT-ND5 MT-ND6 MT1A MT1E MT1M MT1X MT2A MT3 MTHFD2 MYC MYH11 MYL9 MYLK MYO1B MYOC NAMPT NDRG2 NEBL NET1 NHERF2 NKG7 NNMT NOTCH3 NPC2 NPDC1 NPPC NR2F2 NR4A2 NRN1 NRXN1 NRXN3 NUAK1 OAF OGN OLFM1 OLFML2B PALMD PCDH9 PCOLCE PCOLCE2 PCSK2 PDGFRA PDGFRB PDGFRL PDK4 PECAM1 PFN1 PHLDA2 PI16 PIK3R3 PIM3 PLA2G2A PLAC9 PLAT PLAUR PLEK PLN PLP1 PLPP3 PLVAP PLXDC1 PODN PODXL PPP1R12A PPP1R14A PRDM1 PRELP PRF1 PROCR PRRX1 PRX PTGDS PTN PTP4A3 PTPRB PTPRC PTPRCAP PTPRE RAC2 RAMP2 RAMP3 RARRES1 RARRES2 RASD1 RASL11A RBP7 RCAN2 RERGL RGCC RGS1 RGS16 RGS2 RGS5 RNASE1 S100A10 S100A12 S100A4 S100A6 S100A8 S100A9 S100B S1PR1 SAMSN1 SAT1 SCARA5 SCD SCN4B SCN7A SEC14L1 SELE SELENOP SEMA3B SEMA3C SEMA3G SERPINA1 SERPINA3 SERPINE2 SERPINF1 SFRP1 SFRP2 SGK1 SH3BGRL3 SLC14A1 SLCO2A1 SLPI SMOC2 SOCS1 SOCS3 SORBS1 SORBS2 SOX17 SOX18 SOX2 SOX7 SOX9 SPARC SPARCL1 SPI1 SPOCK1 SPON2 SPP1 SRGN SRPX SSTR2 SSUH2 STAB1 STARD13 STC1 STEAP4 STK4 STMN1 STOM STXBP2 SYNM TAGAP TAGLN TGM2 THBD THBS1 THBS4 TIMP1 TIMP2 TIMP3 TINAGL1 TM4SF1 TMEM176A TMEM88 TNFAIP3 TNFAIP6 TNNT3 TNXB TPM1 TPM2 TREM2 TSC22D3 TSC22D4 TSPAN15 TSPAN7 TSPAN8 TYROBP UAP1 UGCG VAMP8 VCAN VSIG4 VWF WARS1 XCL1 XCL2 ZFP36L2 ZNF385D

Column: 13059_2020_2210_MOESM2_ESM.xlsx-Table_S9-Unnamed_6
Genes (589): A2M ABCA1 ACKR1 ACP5 ACTA2 ADAM28 ADAMTS1 ADAMTS4 ADAMTS9 ADGRE2 ADGRG1 ADGRL4 ADIRF ADK AFF3 AGT AHSA1 AIF1 AKAP12 AKNA ALB ALOX5AP ALPL AMBP ANP32B ANXA4 APLP2 APMAP APOC1 APOE APP AQP1 AQP3 AQP9 AREG ARL4C ASPM ATAD2 BAG3 BANK1 BCAM BCAS2 BCL2A1 BGN BIRC5 BTG1 C11orf96 C1QA C1QB C1QC C1orf162 C3 C5AR1 C7 CACYBP CALCRL CALD1 CAMK4 CAV1 CAVIN1 CCL14 CCL2 CCL20 CCL21 CCL3 CCL3L3 CCL4 CCL4L2 CCL5 CCN1 CCN2 CCT3 CCT4 CD160 CD163 CD19 CD2 CD24 CD247 CD300E CD37 CD3D CD3E CD3G CD40LG CD44 CD5 CD52 CD59 CD6 CD68 CD69 CD7 CD74 CD79A CD79B CD83 CD86 CD8A CD8B CD9 CD96 CDCA5 CDK1 CDKN1A CENPF CENPM CENPU CEP78 CFD CFP CHORDC1 CISH CKB CKS1B CLDN1 CLDN10 CLDN3 CLDN4 CLDN5 CLDN7 CLEC12A CLEC1B CLEC3B CLEC4G CLEC4M CLEC7A CLIC3 CLIC4 CLSPN CLU CMC1 CNN1 CNN3 COBLL1 COTL1 COXFA4L2 CPE CREG1 CRHBP CRIP1 CRIP2 CRISPLD2 CRP CRTAM CSF1R CSF3R CSRP1 CST3 CST7 CSTA CTSB CTSL CTSS CTSW CX3CR1 CXCL1 CXCL12 CXCL2 CXCL6 CXCL8 CXCR4 CYBB CYP1B1 DDIT3 DEFB1 DEK DEPP1 DHFR DMXL2 DNAJA1 DNAJA4 DNAJB1 DNAJB4 DNAJB6 DNASE1L3 DNMT1 DSTN DUSP2 DUT EEF1A1 EEF1B2 EEF1G EGFL7 ELF3 EMCN EML4 EMP1 ENG EOMES EPAS1 EREG ESAM FABP4 FABP5 FAM167B FCER1G FCGR3A FCN1 FCN2 FCN3 FGFBP2 FGG FGR FKBP4 FLT1 FLT3LG FN1 FOLR2 FPR1 FPR3 FRZB FTH1 FTL FXYD2 FYN G0S2 GADD45G GC GCA GCLM GK GLUL GNG11 GNG2 GNLY GNPTAB GPNMB GPX1 GPX2 GPX3 GSN GZMA GZMB GZMH GZMK GZMM H2AZ1 H2AZ2 H4C3 HCK HCST HERPUD1 HES4 HLA-DPA1 HLA-DPB1 HLA-DQA1 HLA-DQB1 HLA-DRA HLA-DRB1 HLA-DRB5 HMGB1 HMGB2 HMGN1 HMGN2 HMOX1 HOPX HSH2D HSP90AA1 HSP90AB1 HSPA1A HSPA1B HSPA6 HSPA8 HSPB1 HSPB6 HSPD1 HSPE1 HSPG2 HSPH1 HYAL2 ICAM1 ID1 ID2 ID3 ID4 IFI27 IFI30 IFITM1 IFITM3 IFNG IGF2 IGFBP4 IGFBP5 IGFBP7 IGSF6 IKZF2 IKZF3 IL18RAP IL1B IL2RB IL2RG IL32 IL33 IL6ST IL7R INSR ITLN1 JCHAIN KDR KIR2DL1 KLF5 KLRB1 KLRC1 KLRC2 KLRC3 KLRD1 KLRF1 KLRG1 KRT18 KRT19 KRT7 KRT8 LAG3 LAIR2 LBH LCK LDB2 LDHB LEF1 LGALS1 LGALS2 LGALS4 LGMN LILRA5 LILRB1 LILRB2 LIME1 LIPA LMCD1 LMNA LRRC25 LST1 LTA4H LTB LYN LYPD2 LYZ MAD2L1 MAFB MARCKS MARCO MCM7 MCOLN2 MEF2C MFGE8 MGP MKI67 MMP7 MNDA MPEG1 MRPL18 MS4A1 MS4A4A MS4A6A MS4A7 MSR1 MT1A MT1E MT1F MT1G MT1M MT1X MT2A MUC6 MYBL1 MYH11 MYL9 MYLK MZB1 NAMPT NCF2 NCOR2 NCR3 NHERF2 NIBAN3 NINJ1 NKG7 NOP58 NPC2 NPDC1 NR2F1 NUCB2 NUCKS1 NUDC NUSAP1 OIT3 PAG1 PARP8 PCLAF PCNA PDK4 PDLIM1 PERP PGD PHLDA2 PIK3R1 PILRA PKMYT1 PLAAT4 PLAC9 PLAUR PLBD1 PLPP1 PLPP3 PLS3 PLTP PLVAP PODXL POU2AF1 POU2F2 PPP1R14A PPP1R15A PRCP PRF1 PRSS23 PSAP PTGDS PTGES3 PTGS2 PTP4A3 PTPN22 PTPRC PTPRCAP PYHIN1 RALGPS2 RAMP2 RAMP3 RAN RANBP1 RBP4 RERGL RGCC RGS1 RGS2 RGS5 RHOB RHOC RNASE1 RPL10A RPL13 RPL18A RPL30 RPL32 RPL5 RPLP0 RPS10 RPS12 RPS18 RPS21 RPS25 RPS27 RPS3 RPS3A RPS4X RPS5 RPS6 RPS8 RPSA RRM2 RUBCNL RUNX3 S100A11 S100A12 S100A13 S100A4 S100A6 S100A8 S100A9 S100B SAA1 SAT1 SCGB3A1 SDC3 SDC4 SDS SELE SELENOM SELENOP SELL SERPINA1 SERPINA3 SERPINE1 SH2D1A SH2D1B SH2D2A SLAMF1 SLC11A1 SLC30A1 SLC38A1 SLC40A1 SLC4A10 SLPI SMC4 SMPDL3A SNX2 SOD1 SOD2 SOD3 SORBS2 SOX18 SOX4 SOX9 SPARC SPARCL1 SPI1 SPINK1 SPOCK2 SPON2 SPP1 SRSF7 STAB1 STAT4 STC1 STIP1 STK17A STMN1 STXBP2 SYNE2 SYPL1 SYTL3 TACSTD2 TAGLN TBX21 TC2N TCF4 TCF7L2 TCL1A TCP1 TFF2 TFF3 TFPI TFPI2 TGM2 THBD TIGIT TIMP1 TIMP3 TINAGL1 TK1 TKT TM4SF1 TM4SF4 TMEM106C TNF TNFRSF12A TNFRSF25 TNFRSF4 TOP2A TPM1 TPM2 TPX2 TRAT1 TSPAN7 TSPO TTC38 TTC39C TUBA1B TUBA4A TUBB TUBB2A TXK TYMP TYMS TYROBP UBB UBC UBD UBE2C UBE2T UHRF1 USP1 VCAM1 VCAN VIM VPREB3 VSIG4 VTN VWF WARS1 XCL1 XCL2 YPEL5 ZAP70 ZBTB38 ZFAND2A ZFP36L2 ZNF296 ZNF703
